Paper: PMC6879755
Source: Rummagene, which extracts columns of genes from supplementary tables. Genes are given as human symbols even where the study used another organism, and not in the table's order.

Column: 41467_2019_13116_MOESM4_ESM.xlsx-Fig_7e-Unnamed_2
Genes (199): AARD, ABCC5, ACTR2, ADD2, ADGB, AGAP1, AGBL4, AGR3, AKAP14, AMMECR1, ANKFN1, APOA4, ASPM, ATAD2, ATG9B, BCAS1, BLTP3A, BMAL2, BMP2K, C12orf60, C15orf62, C20orf96, C22orf15, CATIP, CCDC17, CCDC60, CCDC74A, CCDC93, CD276, CDHR4, CDIN1, CFAP100, CFAP46, CFAP65, CFAP96, CNTROB, COL5A2, COL7A1, CROCC2, CTTNBP2NL, DCDC2B, DGKK, DNAAF5, DNAH6, DNAI1, DNAI7, DNAL1, DTL, E2F3, ECI2, EDIL3, EIF3E, EIF3M, EMB, FAM161A, FBLL1, FBXL13, FBXO36, FDX1, FLT1, FMC1, FMNL3, FSHR, GAD2, GADD45G, GBP5, GBP7, GIGYF2, GNAL, GPCPD1, GPR19, GPRC5A, GRIA4, GZMH, H1-0, H2AX, H2BC17, HAL, HAO2, HAS2, HDDC2, HMGA2, HMGN5, HSD17B1, HSD3B2, HSF4, IFT54, IL18RAP, IRX2, ITGA2, ITGB4, JAK3, KIAA0319, KIAA1958, KLHL1, KLK1, LAD1, LRRC15, LRRC71, MCM3, MCM6, MDC1, MYBL1, MYH9, NEK1, NEMP2, NFKBIZ, NWD1, PADI4, PBX3, PCDH15, PCDHB12, PEG3, PHTF1, PIEZO2, PIGN, PPFIA4, PPP2R5A, PRDM6, PRKRA, PRSS22, PTGFRN, PTPRS, RACK1, RIIAD1, RNF166, RPA2, RPL10A, RPL12, RPL17, RPL26, RPL3, RPL35A, RPL36A, RPL37, RPL38, RPL39, RPL9, RPLP1, RPS10, RPS13, RPS14, RPS15A, RPS17, RPS18, RPS19, RPS20, RPS21, RPS25, RPS27A, RPS27L, RPS3, RPS5, RPS7, RPS8, RPS9, RSPH10B2, RUNX3, SBNO2, SDCBP2, SEMA4F, SF3B1, SLC18A2, SLCO4A1, SORCS1, SPAG8, SPC24, SPRR1A, STYXL1, SUSD3, SYNJ2, SYT8, TBX15, TCTN3, TDRD5, TEKT2, TIGD3, TMEM215, TMEM232, TMEM278, TNC, TNFRSF21, TRMT2A, TRPA1, TRPM7, TSC22D1, TSGA10, TTC16, TTLL13, TXK, TYMP, UBR5, USP29, USP37, XPR1, ZBTB1, ZNF292, ZNF445, ZP2

Column: 41467_2019_13116_MOESM4_ESM.xlsx-Fig_7e-Unnamed_8
Genes (398): AARD, ABCC5, ACTR2, ACTR3B, ADD2, ADGB, ADGRG5, AGAP1, AGBL4, AGR3, AK8, AKAP14, AMMECR1, ANGPT2, ANKFN1, ANKRD42, ANKRD63, ANKUB1, AP3M2, APOA1, APOA4, APOBR, ARHGEF37, ASPM, ATAD2, ATG9B, B3GALT5, B3GNT4, BCAS1, BEND4, BLTP3A, BMAL2, BMP15, BMP2K, BPIFA3, BUB1B, C12orf60, C15orf62, C1QTNF12, C20orf96, C22orf15, C9orf43, CALCOCO2, CARD14, CASP4, CATIP, CCDC107, CCDC157, CCDC17, CCDC24, CCDC60, CCDC74A, CCDC87, CCDC93, CCL24, CCND2, CD276, CDC20, CDC42SE2, CDHR4, CDIN1, CDKN2C, CENPF, CEP57L1, CFAP100, CFAP46, CFAP53, CFAP65, CFAP96, CHCHD1, CHRNA1, CIMIP5, CNTROB, COL12A1, COL5A2, COL7A1, COPS9, COX20, COX7C, CROCC2, CTTNBP2NL, CYP11A1, DAW1, DCAF6, DCDC2B, DCUN1D1, DENND3, DGKK, DIP2B, DNAAF2, DNAAF5, DNAH6, DNAI1, DNAI2, DNAI3, DNAI7, DNAJC15, DNAL1, DOCK3, DPPA3, DRC10, DSN1, DTHD1, DTL, DYDC2, DYNAP, E2F3, ECHS1, ECI2, EDIL3, EIF3E, EIF3M, EIF4G1, EMB, EMP1, ENDOG, ENKUR, ERFE, ETAA1, EXO1, EXOSC8, F2R, FAM161A, FAM204A, FBLL1, FBXL13, FBXO36, FBXO5, FCHO1, FDX1, FHL3, FIRRM, FLT1, FMC1, FMNL3, FRMPD2, FRRS1, FSHR, GABRQ, GAD2, GADD45G, GBP5, GBP7, GCK, GEMIN7, GIGYF2, GNAL, GPCPD1, GPR171, GPR19, GPR55, GPRC5A, GRIA4, GZMH, H1-0, H1-8, H2AX, H2BC17, HAL, HAO2, HAS2, HDDC2, HMGA2, HMGN5, HSD17B1, HSD3B2, HSF4, HYDIN, IER2, IFT172, IFT54, IGFBP5, IL18RAP, IL1B, IL33R, ILKAP, IMMP1L, INSIG2, INTS7, IRX2, ITGA2, ITGAX, ITGB4, IVL, JAK3, JHY, JUNB, KCNJ10, KCNJ3, KCNK12, KCNRG, KDM3A, KIAA0319, KIAA1958, KLHDC8A, KLHL1, KLK1, KRT5, LAD1, LAMB3, LDLRAD1, LRRC15, LRRC71, LTAP1, LVRN, MAP3K10, MAT1A, MBOAT1, MCM2, MCM3, MCM6, MDC1, METTL23, MGAT4C, MIDN, MRPS11, MRPS9, MTCL1, MYB, MYBL1, MYH9, MYOF, NDUFS1, NDUFS4, NEK1, NEK10, NEMP2, NFKBIZ, NKX6-2, NRARP, NWD1, OCA2, OIP5, OOSP1, OPRD1, PADI4, PAQR9, PBX3, PCDH15, PCDHB10, PCDHB12, PDE6H, PDGFB, PEG3, PHTF1, PIEZO2, PIGN, PLGRKT, PMEPA1, PPFIA4, PPIP5K2, PPM1D, PPM1J, PPP1R42, PPP2R5A, PRDM6, PRDM8, PRKRA, PRPH, PRSS22, PTGFRN, PTHLH, PTPRS, RAB37, RACK1, RBBP8, RD3, RDH10, RGS13, RIIAD1, RIMS4, RMDN1, RNF166, RPA2, RPL10A, RPL12, RPL15, RPL17, RPL18, RPL22, RPL26, RPL3, RPL30, RPL32, RPL34, RPL35, RPL35A, RPL36, RPL36A, RPL37, RPL38, RPL39, RPL41, RPL9, RPLP1, RPRM, RPS10, RPS12, RPS13, RPS14, RPS15, RPS15A, RPS17, RPS18, RPS19, RPS20, RPS21, RPS25, RPS27A, RPS27L, RPS3, RPS5, RPS7, RPS8, RPS9, RSPH10B2, RUNX3, SAXO2, SAXO4, SBNO2, SDCBP2, SEMA4C, SEMA4F, SF3B1, SH3RF1, SLC18A2, SLC38A5, SLCO4A1, SORCS1, SP3, SPACA9, SPAG16, SPAG8, SPC24, SPEF2, SPRR1A, SRD5A1, STAR, STYXL1, SUSD3, SYNJ2, SYT8, TACR1, TBC1D1, TBC1D31, TBX15, TCTN3, TDRD5, TEKT2, TERF1, THBS2, TIGD3, TIRAP, TMEM204, TMEM215, TMEM232, TMEM242, TMEM269, TMEM278, TMPRSS11E, TNC, TNFRSF21, TNN, TOMM5, TPRG1L, TRIM29, TRIM3, TRMT10A, TRMT2A, TRPA1, TRPM7, TSC22D1, TSGA10, TTC14, TTC16, TTLL13, TUBB2B, TXK, TYMP, UBE2T, UBR5, USF1, USP29, USP37, WDR38, WDR54, XPR1, ZAR1, ZBED4, ZBTB1, ZBTB41, ZDHHC1, ZDHHC15, ZNF292, ZNF445, ZNHIT3, ZP1, ZP2

Column: 41467_2019_13116_MOESM4_ESM.xlsx-Fig_7e-Unnamed_14
Genes (994): A1BG, AARD, ABCB7, ABCC5, ABHD12, ABLIM1, ACADS, ACAN, ACAP1, ACCSL, ACTR2, ACTR3B, ADD2, ADGB, ADGRG5, ADRA1B, AGAP1, AGBL2, AGBL4, AGR3, AGRP, AK8, AKAP14, AKAP8, AKR1B1, ALDH1A3, ALDOB, ALS2, ALS2CL, AMH, AMMECR1, ANGPT2, ANKFN1, ANKH, ANKLE1, ANKMY1, ANKRD42, ANKRD63, ANKRD65, ANKRD9, ANKUB1, AP3M2, APOA1, APOA4, APOBR, ARHGEF37, ARHGEF39, ARHGEF40, ARMC3, ASPM, ASTL, ATAD2, ATAD5, ATG9B, ATP5MF, ATP5MG, ATP6V1C1, B3GALT5, B3GNT4, BCAS1, BCL2L10, BDKRB1, BEND4, BHLHE40, BICC1, BID, BLTP3A, BMAL2, BMP1, BMP15, BMP2K, BOLA2, BPIFA3, BRD8, BRINP1, BRINP3, BRK1, BTG1, BTG4, BTNL2, BUB1B, BUD31, C12orf60, C15orf62, C17orf67, C1QTNF12, C1orf226, C20orf96, C22orf15, C2orf81, C8orf89, C9orf43, CA5B, CALCOCO2, CAMKV, CAPN5, CARD14, CASP4, CATIP, CBX2, CCDC107, CCDC13, CCDC150, CCDC157, CCDC167, CCDC17, CCDC170, CCDC180, CCDC190, CCDC24, CCDC60, CCDC74A, CCDC78, CCDC8, CCDC87, CCDC88B, CCDC90B, CCDC93, CCKBR, CCL24, CCNA2, CCNB1IP1, CCND2, CCNT2, CD276, CD320, CD40, CD44, CDC20, CDC25C, CDC42EP4, CDC42SE2, CDCA3, CDCA7L, CDHR4, CDIN1, CDKL4, CDKN1C, CDKN2C, CDKN3, CELF4, CENPF, CENPM, CEP57, CEP57L1, CEP95, CFAP100, CFAP119, CFAP144, CFAP157, CFAP184, CFAP221, CFAP43, CFAP46, CFAP53, CFAP65, CFAP69, CFAP70, CFAP77, CFAP96, CHAD, CHCHD1, CHCHD2, CHMP7, CHRNA1, CIB2, CIMIP5, CLDN4, CLDN5, CLEC1A, CMIP, CMTM2, CNMD, CNTROB, COL12A1, COL5A2, COL7A1, COL8A1, COMMD1, COMMD8, COPS9, CORT, COX19, COX20, COX7C, COXFA4L3, CPSF4L, CRABP1, CREBZF, CRELD2, CRIPTO, CROCC, CROCC2, CSF2, CSMD3, CSN3, CSNK1E, CST8, CTC1, CTTNBP2NL, CTXND1, CUX1, CYB5R1, CYP11A1, CYP17A1, CYP19A1, DACH2, DAW1, DCAF6, DCDC2B, DCUN1D1, DDX11, DDX43, DENND1B, DENND3, DGKK, DIAPH1, DIP2B, DKK2, DNAAF2, DNAAF5, DNAH1, DNAH10, DNAH12, DNAH3, DNAH6, DNAH9, DNAI1, DNAI2, DNAI3, DNAI4, DNAI7, DNAJA4, DNAJC15, DNAJC3, DNAL1, DOCK11, DOCK3, DPP9, DPPA3, DRC1, DRC10, DRC11, DRC2, DRC9, DSC1, DSG1, DSN1, DTHD1, DTL, DUSP26, DUSP4, DUSP6, DYDC2, DYNAP, DYNC2H1, DYNLRB2, DYNLT1, E2F3, ECHS1, ECI2, ECT2L, EDIL3, EEF1B2, EFHC1, EGR3, EID1, EIF3E, EIF3F, EIF3K, EIF3M, EIF4G1, ELAVL2, ELOF1, EMB, EML6, EMP1, ENDOG, ENKUR, ENO4, EPHX2, EPOP, ERFE, ERMAP, ESR2, ETAA1, EXO1, EXOSC8, EXT2, EZH2, EZHIP, F2R, FAM131A, FAM149A, FAM161A, FAM181A, FAM204A, FAM216B, FANK1, FBLL1, FBXL13, FBXO36, FBXO5, FCHO1, FCRLB, FDX1, FES, FGF12, FGR, FHL3, FIRRM, FITM2, FKBP7, FLT1, FMC1, FMNL2, FMNL3, FN1, FNIP1, FOXA1, FOXF1, FOXN2, FRMPD2, FRRS1, FSHR, FUBP1, FURIN, GABRQ, GAD2, GADD45G, GAS2L2, GBP1, GBP4, GBP5, GBP7, GCK, GCNT3, GEMIN7, GFOD2, GHRH, GIGYF2, GIPC2, GLRX3, GNAL, GPCPD1, GPER1, GPR171, GPR19, GPR55, GPR87, GPRC5A, GRB2, GRIA4, GRIK3, GRIN2B, GSAP, GTF3C3, GZMH, H1-0, H1-10, H1-8, H2AX, H2BC15, H2BC17, H3C12, H3C13, HACD3, HAL, HAO2, HAS2, HAT1, HBEGF, HCN1, HDDC2, HELQ, HERC6, HHIPL1, HIRIP3, HLA-DOB, HMGA2, HMGN2, HMGN5, HNRNPH1, HOATZ, HOXD9, HPS3, HSD17B1, HSD17B10, HSD3B2, HSF4, HSPA2, HSPA4L, HTR7, HYCC2, HYDIN, IER2, IER5L, IFFO2, IFI44L, IFT172, IFT54, IFT74, IGFBP5, IL11, IL17F, IL18RAP, IL1B, IL20RA, IL20RB, IL24, IL33R, ILF2, ILKAP, IMMP1L, IMP3, ING5, INPP4B, INSIG2, INTS7, IQCH, IQCK, IQGAP1, IRAG2, IRX1, IRX2, ITGA2, ITGA6, ITGAX, ITGB4, ITLN1, IVL, IYD, JAK3, JHY, JUNB, KCND2, KCNF1, KCNIP3, KCNJ10, KCNJ3, KCNK12, KCNMB3, KCNRG, KDM3A, KDM6A, KIAA0319, KIAA0753, KIAA1958, KIF11, KIF22, KLF13, KLF3, KLF5, KLHDC8A, KLHL1, KLHL4, KLK1, KLK6, KLKB1, KLRC1, KRT1, KRT5, KRT6A, KRT79, KYNU, L1CAM, L1TD1, LAD1, LAMB3, LARP1, LBR, LCA5L, LDLRAD1, LEKR1, LHCGR, LIF, LIN9, LMNB1, LOXL4, LRRC15, LRRC36, LRRC43, LRRC46, LRRC71, LRRC73, LRRC8A, LRRC9, LTAP1, LUC7L3, LVRN, MAF, MAGIX, MAP2K3, MAP3K10, MAP3K19, MAP6D1, MAP7D1, MAPRE3, MARCHF2, MARS2, MAT1A, MBOAT1, MCM2, MCM3, MCM6, MCRIP2, MDC1, METTL23, MGAT4C, MGME1, MIA3, MIDN, MIXL1, MLC1, MMP10, MMP13, MMP14, MOS, MPV17, MPZL3, MRPL33, MRPS11, MRPS24, MRPS9, MSH6, MTCL1, MTSS1, MYB, MYBL1, MYH9, MYO1H, MYO3B, MYOF, MZF1, NACA, NAP1L5, NAV3, NDP, NDST3, NDUFB11, NDUFB4, NDUFS1, NDUFS4, NDUFV2, NEIL2, NEK1, NEK10, NEMP2, NENF, NES, NFATC2, NFKBIZ, NHERF4, NIT2, NKX6-2, NLRP14, NLRP2, NLRP5, NLRP9, NMUR2, NOBOX, NOD2, NOS1AP, NPM2, NPM3, NR0B2, NR3C1, NRARP, NRAS, NSL1, NT5DC2, NUP85, NUSAP1, NWD1, OCA2, OCSTAMP, ODAD3, OIP5, OMP, OOSP1, OPRD1, OSGEPL1, OXNAD1, PADI4, PAN2, PAQR9, PARP1, PARVG, PASK, PBX3, PCDH15, PCDHB10, PCDHB12, PCDHB14, PCDHB16, PCDHGA1, PCSK1N, PDCD1LG2, PDCD6IP, PDE6H, PDE7A, PDGFB, PDLIM7, PEG3, PELP1, PFDN5, PGS1, PHB1, PHF10, PHF8, PHOSPHO2, PHTF1, PIEZO2, PIF1, PIGN, PIH1D2, PIM1, PIP5K1C, PITPNA, PITPNM1, PKDCC, PKHD1L1, PKP1, PLA2G7, PLD1, PLEC, PLEK2, PLEKHA7, PLEKHA8, PLGRKT, PLK5, PLPP1, PMEPA1, PMF1, PNLIPRP2, PNMA1, POLD1, POLH, POLR2K, PPARG, PPFIA4, PPIL3, PPIP5K2, PPM1D, PPM1J, PPP1R42, PPP1R7, PPP2R5A, PRDM1, PRDM6, PRDM8, PRDX3, PRIM2, PRKAR2B, PRKRA, PRPH, PRR18, PRSS22, PSMG4, PTGFRN, PTGS2, PTHLH, PTPN1, PTPN20, PTPN4, PTPRS, PWWP2A, PZP, QRICH2, RAB37, RACK1, RAD21, RAD54B, RB1CC1, RBBP5, RBBP8, RBL2, RBM15, RBMX, RD3, RDH10, REV1, RFPL4A, RFWD3, RFX3, RGS13, RGS2, RHBDL2, RHOH, RIBC1, RIIAD1, RIMS4, RIN1, RMDN1, RNF130, RNF152, RNF157, RNF166, ROPN1L, RPA2, RPGR, RPL10, RPL10A, RPL11, RPL12, RPL13, RPL13A, RPL14, RPL15, RPL17, RPL18, RPL19, RPL22, RPL22L1, RPL26, RPL27, RPL27A, RPL3, RPL30, RPL31, RPL32, RPL34, RPL35, RPL35A, RPL36, RPL36A, RPL37, RPL38, RPL39, RPL41, RPL5, RPL6, RPL7, RPL7A, RPL9, RPLP1, RPLP2, RPRM, RPS10, RPS11, RPS12, RPS13, RPS14, RPS15, RPS15A, RPS16, RPS17, RPS18, RPS19, RPS20, RPS21, RPS23, RPS24, RPS25, RPS27, RPS27A, RPS27L, RPS29, RPS3, RPS3A, RPS4X, RPS5, RPS6, RPS7, RPS8, RPS9, RSPH10B2, RSPH14, RUNX1, RUNX3, S100A14, SACK1D, SALL4, SAXO2, SAXO4, SBNO2, SCIMP, SDCBP2, SDR42E2, SEC14L3, SEMA4C, SEMA4F, SEPTIN11, SERGEF, SERPINA5, SETD7, SF3B1, SGMS2, SH3BP2, SH3GLB2, SH3KBP1, SH3RF1, SHC4, SHMT2, SHOX2, SHROOM2, SIGLEC6, SIX1, SKI, SKIL, SLC18A2, SLC25A26, SLC2A3, SLC30A3, SLC35A5, SLC38A5, SLC45A3, SLC4A3, SLC9A3, SLCO4A1, SLFN14, SLIRP, SLIT1, SMC4, SMCHD1, SMIM14, SMIM26, SMOC2, SMURF1, SNRPE, SNTN, SORCS1, SOX11, SP140L, SP3, SP6, SPA17, SPACA9, SPAG16, SPAG5, SPAG8, SPATA17, SPATA18, SPATA24, SPATA33, SPC24, SPECC1, SPEF1, SPEF2, SPMIP6, SPRR1A, SRD5A1, SRPK1, STAR, STEAP2, STK36, STOML3, STT3B, STYXL1, SUPT4H1, SUSD3, SV2A, SYCP2L, SYNJ2, SYS1, SYT8, SYT9, SZT2, TACR1, TAOK3, TBC1D1, TBC1D31, TBCA, TBX15, TCAIM, TCEAL9, TCF21, TCL1A, TCTN3, TDRD5, TECPR2, TEFM, TEKT2, TEKT3, TERF1, TFAP2A, TFPI2, TFRC, TGFB1, TGIF1, THBS2, THY1, TIGD3, TIRAP, TMC8, TMED1, TMEM151B, TMEM204, TMEM209, TMEM212, TMEM215, TMEM232, TMEM242, TMEM256, TMEM269, TMEM278, TMEM63B, TMEM67, TMPO, TMPRSS11B, TMPRSS11E, TNC, TNF, TNFRSF21, TNN, TOMM5, TPRG1L, TRAF4, TRIM29, TRIM3, TRIM47, TRIM5, TRIM56, TRIM6, TRIM61, TRIM75, TRMT10A, TRMT2A, TRPA1, TRPM7, TSC22D1, TSGA10, TSTD1, TTC14, TTC16, TTC21A, TTC29, TTC34, TTLL13, TTLL9, TUBA8, TUBB2B, TUBB4B, TUBE1, TUBGCP2, TXK, TXNDC2, TYMP, U2SURP, UBE2T, UBR5, UCN2, ULK4, UNK, UPP1, UQCRH, USE1, USF1, USP1, USP29, USP37, USP54, VASH2, VIPR1, VPREB3, VPS13A, VRTN, VSTM4, WDR19, WDR27, WDR38, WDR49, WDR54, WDR76, WDR77, WEE1, WEE2, WNT7A, XPNPEP2, XPR1, ZAP70, ZAR1, ZBBX, ZBED4, ZBTB1, ZBTB41, ZCCHC12, ZDHHC1, ZDHHC15, ZDHHC5, ZFHX3, ZFYVE21, ZMIZ1, ZMYND10, ZNF292, ZNF445, ZNF474, ZNF559-ZNF177, ZNF880, ZNHIT3, ZP1, ZP2, ZRANB2, ZYG11B

Column: 41467_2019_13116_MOESM4_ESM.xlsx-Fig_7e-Unnamed_20
Genes (1982): A1BG, AARD, ABCA12, ABCB7, ABCC5, ABCG5, ABCG8, ABHD12, ABHD6, ABLIM1, ACADS, ACADSB, ACAN, ACAP1, ACCSL, ACOX2, ACOXL, ACSF2, ACTA1, ACTB, ACTR2, ACTR3B, ADAM22, ADAMDEC1, ADAMTS12, ADAMTS6, ADCY9, ADD2, ADGB, ADGRA1, ADGRG5, ADH5, ADRA1B, ADRA2A, AFMID, AGAP1, AGBL2, AGBL4, AGO1, AGO2, AGPAT2, AGR3, AGRN, AGRP, AICDA, AK8, AKAP14, AKAP8, AKAP8L, AKR1B1, ALDH18A1, ALDH1A3, ALDOB, ALKBH7, ALMS1, ALS2, ALS2CL, AMH, AMMECR1, AMPH, AMZ1, ANAPC1, ANGPT2, ANKFN1, ANKH, ANKLE1, ANKMY1, ANKRD1, ANKRD13B, ANKRD39, ANKRD42, ANKRD63, ANKRD65, ANKRD9, ANKUB1, ANO8, ANTXR2, ANXA1, ANXA13, AOC1, AP3M2, APOA1, APOA4, APOBEC1, APOBEC4, APOBR, ARHGAP10, ARHGAP26, ARHGAP39, ARHGEF1, ARHGEF18, ARHGEF33, ARHGEF37, ARHGEF39, ARHGEF40, ARHGEF7, ARK2C, ARL4A, ARMC2, ARMC3, ARMCX5, ARPC5, ARX, ASPM, ASPRV1, ASTL, ATAD2, ATAD5, ATG9B, ATM, ATP11C, ATP2A1, ATP2A2, ATP2B3, ATP5F1C, ATP5F1E, ATP5ME, ATP5MF, ATP5MF-PTCD1, ATP5MG, ATP6V1C1, AVPR1A, B3GALT5, B3GALT6, B3GNT3, B3GNT4, BAG2, BAZ1A, BBS5, BBS7, BCAN, BCAS1, BCL2L10, BCL7C, BDKRB1, BEND4, BHLHA15, BHLHE40, BHMT, BICC1, BID, BLK, BLTP1, BLTP3A, BMAL2, BMP1, BMP15, BMP2K, BMP6, BNC2, BOLA2, BPIFA3, BPIFB1, BRCA1, BRD8, BRINP1, BRINP3, BRK1, BTF3, BTG1, BTG4, BTNL2, BUB1B, BUD13, BUD31, C10orf53, C10orf95, C11orf16, C11orf97, C12orf60, C15orf62, C16orf46, C16orf96, C17orf67, C19orf33, C1D, C1QTNF12, C1R, C1RL, C1orf162, C1orf226, C20orf96, C21orf58, C22orf15, C2orf69, C2orf76, C2orf81, C5orf52, C8orf89, C9orf43, CA5B, CALCOCO2, CALML5, CALY, CAMKV, CAPN2, CAPN5, CARD11, CARD14, CASP2, CASP4, CAST, CATIP, CATSPERZ, CBX2, CCDC107, CCDC13, CCDC134, CCDC150, CCDC157, CCDC167, CCDC17, CCDC170, CCDC177, CCDC180, CCDC190, CCDC24, CCDC39, CCDC40, CCDC60, CCDC74A, CCDC78, CCDC8, CCDC81, CCDC87, CCDC88B, CCDC90B, CCDC93, CCKBR, CCL21, CCL24, CCNA2, CCNB1IP1, CCNC, CCND2, CCNT2, CCR5, CCT4, CD151, CD200, CD276, CD320, CD33, CD40, CD44, CD80, CDAN1, CDC14A, CDC20, CDC20B, CDC25C, CDC42EP4, CDC42SE2, CDCA2, CDCA3, CDCA7L, CDCA8, CDH13, CDHR3, CDHR4, CDIN1, CDK15, CDK5RAP2, CDKL4, CDKN1A, CDKN1B, CDKN1C, CDKN2B, CDKN2C, CDKN3, CDT1, CELF2, CELF4, CENATAC, CENPE, CENPF, CENPL, CENPM, CENPW, CEP57, CEP57L1, CEP63, CEP70, CEP95, CERS3, CFAP100, CFAP119, CFAP126, CFAP144, CFAP157, CFAP184, CFAP210, CFAP221, CFAP251, CFAP276, CFAP43, CFAP46, CFAP52, CFAP53, CFAP58, CFAP61, CFAP65, CFAP68, CFAP69, CFAP70, CFAP73, CFAP77, CFAP90, CFAP91, CFAP95, CFAP96, CFAP99, CFH, CGA, CHAD, CHCHD1, CHCHD2, CHCHD6, CHL1, CHMP7, CHRAC1, CHRM1, CHRNA1, CIAPIN1, CIB2, CIBAR2, CIMIP2C, CIMIP5, CKAP2, CKAP2L, CKM, CLCNKB, CLDN22, CLDN4, CLDN5, CLEC1A, CLK1, CLXN, CMIP, CMPK1, CMTM2, CNGA1, CNGA4, CNMD, CNN2, CNPPD1, CNTD1, CNTN2, CNTN4, CNTROB, COA6, COL12A1, COL17A1, COL18A1, COL2A1, COL3A1, COL5A1, COL5A2, COL5A3, COL7A1, COL8A1, COMMD1, COMMD2, COMMD6, COMMD8, COPS9, CORT, COTL1, COX19, COX20, COX6C, COX7A2, COX7C, COXFA4L3, CPSF4L, CRABP1, CREB1, CREB3L4, CREBZF, CRELD2, CRHR1, CRIPT, CRIPTO, CROCC, CROCC2, CRYBG3, CSF1R, CSF2, CSF2RB, CSMD3, CSN3, CSNK1E, CSRP3, CST8, CTC1, CTDSPL2, CTSC, CTTNBP2NL, CTXND1, CUBN, CUX1, CWF19L2, CXXC1, CXorf49, CYB5D1, CYB5R1, CYP11A1, CYP17A1, CYP19A1, CYP21A2, DACH2, DAW1, DBNDD2, DCAF6, DCDC2B, DCTN6, DCUN1D1, DDB2, DDX11, DDX17, DDX43, DENND1B, DENND3, DEPDC1, DEUP1, DGAT1, DGKK, DGKZ, DHRS11, DIAPH1, DIAPH3, DIO3, DIP2B, DKK2, DLL4, DMP1, DNA2, DNAAF2, DNAAF5, DNAAF6, DNAH1, DNAH10, DNAH12, DNAH14, DNAH2, DNAH3, DNAH5, DNAH6, DNAH9, DNAI1, DNAI2, DNAI3, DNAI4, DNAI7, DNAJA4, DNAJB2, DNAJC15, DNAJC3, DNAJC9, DNAL1, DNAL4, DNALI1, DNASE1L3, DOCK11, DOCK3, DOCK5, DOK2, DOLK, DPH3, DPM3, DPP9, DPPA3, DPY19L2, DPYSL2, DRC1, DRC10, DRC11, DRC2, DRC3, DRC5, DRC7, DRC9, DRD1, DRD4, DSC1, DSCAML1, DSCC1, DSEL, DSG1, DSN1, DTHD1, DTL, DUOXA1, DUSP1, DUSP14, DUSP22, DUSP26, DUSP4, DUSP6, DVL2, DYDC1, DYDC2, DYNAP, DYNC2H1, DYNC2I1, DYNLRB2, DYNLT1, DYNLT4, DYTN, DZANK1, E2F3, ECH1, ECHDC3, ECHS1, ECI2, ECT2, ECT2L, EDIL3, EEF1A1, EEF1AKMT1, EEF1B2, EEF1G, EEIG2, EFCAB6, EFHC1, EGR2, EGR3, EHD4, EID1, EID2B, EIF3E, EIF3F, EIF3I, EIF3K, EIF3M, EIF4E1B, EIF4G1, ELAVL2, ELK3, ELOF1, EMB, EMC7, EML2, EML6, EMP1, EN1, ENDOG, ENHO, ENKUR, ENO4, ENTHD1, EOLA2, EPHA2, EPHX2, EPOP, ERAS, ERFE, ERICH2, ERICH3, ERICH6, ERMAP, ESPL1, ESR2, ETAA1, ETFB, ETV4, EVI5L, EXO1, EXOSC2, EXOSC8, EXT2, EZH2, EZHIP, F11, F2R, F2RL1, FAM107A, FAM110A, FAM131A, FAM149A, FAM161A, FAM161B, FAM168B, FAM174B, FAM181A, FAM184A, FAM204A, FAM216B, FAM78A, FAM81B, FANK1, FARP1, FARP2, FAU, FBLL1, FBN1, FBXL13, FBXO36, FBXO5, FBXW10B, FBXW12, FCHO1, FCRLB, FDX1, FES, FGF12, FGFBP1, FGFR1, FGR, FHAD1, FHL3, FIG4, FIGNL1, FIP1L1, FIRRM, FITM2, FKBP7, FLCN, FLG2, FLNB, FLT1, FMC1, FMNL2, FMNL3, FMO4, FN1, FNIP1, FNTA, FOXA1, FOXF1, FOXJ1, FOXJ3, FOXN1, FOXN2, FOXRED2, FRMD4A, FRMPD2, FRRS1, FSD1L, FSHR, FSIP1, FUBP1, FURIN, FXYD5, FZD5, FZD7, G6PC3, GABRQ, GAD2, GADD45G, GAL3ST2, GALNT11, GALNT7, GAN, GAS2L2, GATA3, GBP1, GBP4, GBP5, GBP7, GCK, GCNT3, GCSH, GDAP1L1, GDF5, GEMIN7, GFER, GFOD2, GHRH, GID4, GIGYF2, GIN1, GIPC2, GJC3, GK5, GLP1R, GLRX3, GNAL, GNL2, GOT1L1, GPCPD1, GPER1, GPR137, GPR137B, GPR171, GPR19, GPR55, GPR62, GPR87, GPRC5A, GPS2, GPX8, GRAMD2A, GRB2, GRIA1, GRIA4, GRIK3, GRIK4, GRIN2B, GRPEL1, GSAP, GSDMA, GSG1L, GSTT2B, GTF2A1, GTF2H5, GTF3C3, GTSF1, GTSF1L, GXYLT2, GZMH, H1-0, H1-10, H1-4, H1-8, H2AC1, H2AC20, H2AC8, H2AX, H2BC11, H2BC12L, H2BC15, H2BC17, H2BC5, H3-3B, H3C12, H3C13, H4C3, HACD3, HADH, HADHB, HAL, HAO2, HAS2, HAS3, HAT1, HAUS5, HBEGF, HCN1, HDDC2, HEATR5A, HELB, HELQ, HERC6, HHEX, HHIPL1, HIRIP3, HLA-DMB, HLA-DOB, HMGA2, HMGB2, HMGCR, HMGN2, HMGN5, HMGXB4, HNRNPH1, HNRNPH3, HNRNPU, HNRNPUL1, HOATZ, HOXC11, HOXD10, HOXD9, HPGDS, HPS3, HPS6, HS3ST6, HSD17B1, HSD17B10, HSD3B2, HSF4, HSPA2, HSPA4L, HSPE1, HSPH1, HTR7, HYAL2, HYCC2, HYDIN, HYOU1, IBA57, IDNK, IER2, IER5L, IFFO2, IFI27, IFI44, IFI44L, IFT122, IFT172, IFT43, IFT46, IFT54, IFT56, IFT57, IFT74, IFT81, IFT88, IGFBP5, IGSF21, IL10, IL10RA, IL11, IL17F, IL18R1, IL18RAP, IL1A, IL1B, IL1RAPL1, IL20RA, IL20RB, IL24, IL33R, ILF2, ILF3, ILKAP, IMMP1L, IMP3, IMP4, ING5, INPP4B, INSIG2, INTS7, IPO9, IQCC, IQCE, IQCH, IQCK, IQGAP1, IRAG2, IRF5, IRX1, IRX2, ISCU, ITGA2, ITGA5, ITGA6, ITGAX, ITGB1BP1, ITGB4, ITLN1, ITPR2, IVD, IVL, IYD, IZUMO1R, JAK1, JAK3, JAM3, JHY, JKAMP, JUNB, KANTR, KCNA2, KCND2, KCNE3, KCNF1, KCNIP3, KCNJ10, KCNJ3, KCNK12, KCNMB3, KCNRG, KCNS2, KCTD11, KCTD21, KCTD3, KDM3A, KDM6A, KIAA0232, KIAA0319, KIAA0319L, KIAA0753, KIAA0825, KIAA1210, KIAA1671, KIAA1958, KIAA2012, KIF11, KIF14, KIF18A, KIF18B, KIF19, KIF1C, KIF22, KIF9, KLF13, KLF17, KLF3, KLF5, KLF8, KLHDC10, KLHDC8A, KLHDC9, KLHL1, KLHL4, KLHL5, KLK1, KLK6, KLK7, KLKB1, KLRB1, KLRC1, KNDC1, KNTC1, KPNA7, KRT1, KRT10, KRT16, KRT5, KRT6A, KRT77, KRT79, KXD1, KYNU, L1CAM, L1TD1, LAD1, LAMA1, LAMB3, LAMTOR5, LARP1, LBR, LCA5, LCA5L, LCE1F, LDLRAD1, LEKR1, LHCGR, LHX8, LHX9, LIF, LIMD2, LIN28A, LIN9, LIPF, LMNA, LMNB1, LMTK2, LOXL4, LPIN2, LRPAP1, LRRC15, LRRC18, LRRC23, LRRC24, LRRC27, LRRC34, LRRC36, LRRC40, LRRC42, LRRC43, LRRC45, LRRC46, LRRC71, LRRC73, LRRC8A, LRRC9, LRRFIP1, LRRTM4, LSM12, LTAP1, LUC7L3, LUZP1, LVRN, LYPD5, LYPLA1, LZTFL1, M1AP, MACROD2, MADCAM1, MAEL, MAF, MAGIX, MAIP1, MAJIN, MAP1LC3B, MAP2K3, MAP3K10, MAP3K19, MAP4, MAP4K2, MAP6D1, MAP7D1, MAPK1IP1L, MAPK6, MAPKBP1, MAPRE3, MARCHF1, MARCHF2, MARCHF3, MARS2, MAT1A, MATCAP2, MBD4, MBLAC2, MBNL2, MBOAT1, MCAT, MCCC1, MCM2, MCM3, MCM6, MCM9, MCRIP1, MCRIP2, MDC1, MDFIC2, MDGA1, MDH1B, MED11, MED15, MED22, MED27, MED28, MEIG1, MELTF, METRNL, METTL23, METTL2A, MGAT4C, MGME1, MGST3, MIA3, MIDN, MINK1, MIS18BP1, MIXL1, MLC1, MLH1, MMP10, MMP11, MMP13, MMP14, MMP28, MMP3, MMP7, MMP9, MMRN1, MNMIP1, MOB1B, MORN3, MORN5, MOS, MPDZ, MPV17, MPZL3, MRAP, MRAP2, MRAS, MRM2, MRPL12, MRPL20, MRPL22, MRPL33, MRPL41, MRPL48, MRPS11, MRPS16, MRPS18C, MRPS24, MRPS33, MRPS9, MSH2, MSH6, MSLN, MSN, MT-ATP6, MTCL1, MTHFD1L, MTRF1, MTSS1, MUC15, MUC5AC, MUC5B, MYB, MYBL1, MYCBP, MYH1, MYH9, MYLK3, MYO10, MYO1H, MYO3B, MYOF, MZF1, NAB1, NACA, NAGPA, NAP1L5, NAT14, NAT9, NAV1, NAV3, NBAS, NBEAL2, NCAPD2, NCAPD3, NCBP2AS2, NCF4, NCOA2, NCOA4, NCOR2, NDE1, NDP, NDST3, NDUFA7, NDUFAF4, NDUFAF5, NDUFB11, NDUFB4, NDUFC1, NDUFS1, NDUFS3, NDUFS4, NDUFV2, NEDD1, NEFL, NEIL2, NEK1, NEK10, NEK11, NEK4, NEK9, NELL2, NEMP2, NENF, NES, NFAT5, NFATC2, NFIB, NFKBIZ, NFS1, NHERF4, NIT2, NKX6-2, NLRP1, NLRP14, NLRP2, NLRP5, NLRP9, NMUR2, NOBOX, NOD2, NOL4, NOP10, NOP58, NOPCHAP1, NOS1AP, NOVA1, NOX4, NPC1, NPM2, NPM3, NR0B2, NR1H4, NR1I2, NR3C1, NR5A2, NRARP, NRAS, NRG1, NRXN1, NSL1, NSUN4, NT5DC2, NTAQ1, NUF2, NUFIP2, NUP85, NUP93, NUSAP1, NVL, NWD1, NXT2, OAZ1, OCA2, OCSTAMP, ODAD2, ODAD3, ODAD4, ODF2, OGFRL1, OIP5, OLFM1, OLIG3, OMD, OMP, OOSP1, OPRD1, OR2T29, OR4E1, OSBPL1A, OSCP1, OSGEPL1, OSGIN2, OSTF1, OVGP1, OXNAD1, P2RY13, P4HA3, PACS2, PADI4, PADI6, PALS1, PAN2, PAPLN, PAQR9, PARP1, PARP2, PARVG, PASK, PBX3, PCDH1, PCDH15, PCDH7, PCDHB10, PCDHB12, PCDHB14, PCDHB16, PCDHB4, PCDHB7, PCDHB8, PCDHGA1, PCOLCE2, PCSK1N, PCSK9, PDCD1LG2, PDCD2L, PDCD6IP, PDE6H, PDE7A, PDGFB, PDGFC, PDGFRB, PDLIM7, PDP1, PEG3, PELP1, PET100, PFDN2, PFDN5, PFKFB4, PGM1, PGM2L1, PGRMC1, PGS1, PHAF1, PHB1, PHF10, PHF8, PHLDA1, PHOSPHO2, PHTF1, PI4KA, PIEZO2, PIF1, PIGN, PIGW, PIGX, PIH1D2, PIK3CB, PILRB, PIM1, PIP5K1C, PITPNA, PITPNM1, PKDCC, PKHD1L1, PKN2, PKP1, PLA2G3, PLA2G7, PLAUR, PLD1, PLD3, PLEC, PLEK2, PLEKHA1, PLEKHA7, PLEKHA8, PLEKHG5, PLET1, PLGRKT, PLK2, PLK3, PLK5, PLPP1, PLSCR3, PLXNA1, PLXNA2, PLXNB3, PMEPA1, PMF1, PMPCB, PMS1, PNLIPRP2, PNMA1, PNMT, POLD1, POLH, POLN, POLR2A, POLR2H, POLR2K, POLR2L, POU5F1, PPARD, PPARG, PPEF2, PPFIA2, PPFIA4, PPIE, PPIL3, PPIL6, PPIP5K2, PPM1D, PPM1G, PPM1J, PPOX, PPP1R13L, PPP1R18, PPP1R42, PPP1R7, PPP2R5A, PPP2R5D, PPP4R4, PPP6R1, PPRC1, PRDM1, PRDM6, PRDM8, PRDX2, PRDX3, PRELID1, PREPL, PRIM1, PRIM2, PRIMA1, PRKAR2B, PRKG2, PRKRA, PRNP, PROC, PROX2, PRPH, PRR18, PRR29, PRR35, PRR5, PRR5L, PRR9, PRSS22, PRSS27, PSEN2, PSIP1, PSMA2, PSMB1, PSMG3, PSMG4, PSRC1, PTGFRN, PTGR1, PTGS2, PTHLH, PTPN1, PTPN20, PTPN4, PTPRC, PTPRE, PTPRS, PTPRT, PWWP2A, PWWP2B, PXDC1, PZP, QRFP, QRICH2, RAB10, RAB17, RAB22A, RAB37, RAB3B, RABL2B, RACGAP1, RACK1, RAD21, RAD51AP1, RAD54B, RANBP10, RAP1GAP2, RAP1GDS1, RARRES2, RASGEF1A, RB1CC1, RBBP5, RBBP8, RBL2, RBM15, RBM28, RBM5, RBMX, RD3, RDH10, RENBP, REV1, RFC4, RFC5, RFPL4A, RFWD3, RFX3, RGS13, RGS2, RGS9, RHBDL2, RHBDL3, RHOH, RIBC1, RIBC2, RIF1, RIIAD1, RIMBP2, RIMOC1, RIMS3, RIMS4, RIN1, RMDN1, RMDN2, RMI2, RNASE2, RND2, RNF112, RNF115, RNF130, RNF138, RNF152, RNF157, RNF166, RNF168, RNF183, RNF187, RNF215, RNF32, ROPN1L, RP1, RPA2, RPGR, RPGRIP1L, RPL10, RPL10A, RPL11, RPL12, RPL13, RPL13A, RPL14, RPL15, RPL17, RPL18, RPL19, RPL22, RPL22L1, RPL23, RPL26, RPL27, RPL27A, RPL29, RPL3, RPL30, RPL31, RPL32, RPL34, RPL35, RPL35A, RPL36, RPL36A, RPL37, RPL37A, RPL38, RPL39, RPL41, RPL5, RPL6, RPL7, RPL7A, RPL7L1, RPL8, RPL9, RPLP0, RPLP1, RPLP2, RPN2, RPP40, RPRD1A, RPRM, RPS10, RPS11, RPS12, RPS13, RPS14, RPS15, RPS15A, RPS16, RPS17, RPS18, RPS19, RPS2, RPS20, RPS21, RPS23, RPS24, RPS25, RPS27, RPS27A, RPS27L, RPS29, RPS3, RPS3A, RPS4X, RPS5, RPS6, RPS6KA5, RPS7, RPS8, RPS9, RPTN, RRM1, RRP15, RSBN1, RSPH10B2, RSPH14, RSPH4A, RSRP1, RTN4, RUNX1, RUNX3, RWDD3, S100A14, S100B, SACK1D, SALL4, SAR1B, SAXO2, SAXO4, SBNO2, SCAI, SCAP, SCIMP, SCIN, SCML2, SCN5A, SCN9A, SCT, SDC1, SDCBP2, SDF2L1, SDR42E2, SEBOX, SEC14L1, SEC14L3, SEC23B, SEC61G, SELENOF, SEMA4C, SEMA4F, SEMA5B, SEPTIN11, SERGEF, SERPINA5, SERPINB7, SERPINB9, SETD7, SETDB2, SF3A2, SF3B1, SF3B6, SFXN5, SGMS2, SGO1, SH2D5, SH3BP2, SH3BP4, SH3GLB2, SH3KBP1, SH3RF1, SHC4, SHMT1, SHMT2, SHOX2, SHROOM2, SHROOM4, SHTN1, SIGLEC6, SIX1, SKI, SKIL, SLC10A7, SLC13A4, SLC17A6, SLC18A2, SLC19A1, SLC1A4, SLC24A5, SLC25A11, SLC25A26, SLC25A31, SLC26A4, SLC26A7, SLC2A3, SLC30A3, SLC30A7, SLC33A1, SLC33A2, SLC35A1, SLC35A2, SLC35A5, SLC35B1, SLC35B2, SLC38A3, SLC38A5, SLC45A3, SLC4A3, SLC4A8, SLC66A2, SLC9A3, SLC9A7, SLC9C1, SLC9D1, SLCO4A1, SLFN14, SLIRP, SLIT1, SLITRK3, SLK, SLX1A, SMAD2, SMAD7, SMC1A, SMC4, SMCHD1, SMG6, SMIM12, SMIM14, SMIM26, SMOC2, SMURF1, SNRNP200, SNRPD2, SNRPE, SNTN, SORCS1, SOX11, SOX12, SOX3, SP110, SP140L, SP3, SP4, SP6, SPA17, SPACA9, SPAG1, SPAG16, SPAG5, SPAG8, SPATA17, SPATA18, SPATA24, SPATA33, SPATA6L, SPC24, SPECC1, SPEF1, SPEF2, SPIDR, SPINK5, SPMAP2L, SPMIP3, SPMIP6, SPR, SPRED2, SPRR1A, SRD5A1, SRGAP2, SRPK1, SRSF4, SSNA1, SSTR3, ST8SIA1, STAG1, STAMBPL1, STAR, STARD7, STARD9, STAT1, STEAP2, STK31, STK35, STK36, STMN1, STMND1, STOML3, STT3B, STYXL1, SULF2, SUPT4H1, SUSD3, SV2A, SV2B, SYCP2L, SYNJ2, SYS1, SYT4, SYT5, SYT8, SYT9, SYTL4, SZT2, TACR1, TAF7, TANK, TAOK3, TAS1R3, TBC1D1, TBC1D31, TBCA, TBCK, TBX15, TBX18, TCAIM, TCEAL9, TCF19, TCF21, TCL1A, TCL1B, TCTN3, TDRD1, TDRD5, TDRKH, TECPR2, TEFM, TEKT1, TEKT2, TEKT3, TEKTIP1, TERF1, TEX2, TEX26, TEX29, TFAP2A, TFDP2, TFPI2, TFRC, TGFB1, TGFBR2, TGIF1, TGM4, THAP11, THBS2, THEMIS2, THOC2, THY1, TIFAB, TIGD3, TIGD4, TIMM10, TIMM8B, TIRAP, TM2D3, TM6SF2, TMA7, TMC5, TMC8, TMCC3, TMED1, TMEM107, TMEM108, TMEM147, TMEM151B, TMEM163, TMEM204, TMEM209, TMEM212, TMEM215, TMEM232, TMEM242, TMEM256, TMEM266, TMEM269, TMEM278, TMEM63B, TMEM67, TMEM74B, TMEM81, TMPO, TMPRSS11B, TMPRSS11E, TMPRSS11F, TNC, TNF, TNFAIP6, TNFRSF12A, TNFRSF1A, TNFRSF21, TNK2, TNN, TNNC2, TNNI2, TNNI3K, TNNT2, TOMM40L, TOMM5, TPD52L2, TPPP3, TPRG1L, TRAF3IP3, TRAF4, TRIM16, TRIM29, TRIM3, TRIM35, TRIM36, TRIM47, TRIM5, TRIM56, TRIM6, TRIM60, TRIM61, TRIM75, TRIP10, TRMT10A, TRMT2A, TROAP, TRPA1, TRPM3, TRPM7, TSC22D1, TSFM, TSGA10, TSPAN4, TSPAN6, TSTD1, TTC14, TTC16, TTC21A, TTC23, TTC29, TTC34, TTLL13, TTLL3, TTLL9, TUBA8, TUBB2B, TUBB4B, TUBE1, TUBGCP2, TXK, TXNDC2, TYMP, TYW5, U2SURP, UAP1L1, UBASH3B, UBE2H, UBE2T, UBE2U, UBR5, UCHL1, UCN2, UEVLD, ULK4, UNC13A, UNC79, UNC80, UNG, UNK, UPP1, UQCC5, UQCR10, UQCRFS1, UQCRH, URI1, USE1, USF1, USP1, USP25, USP29, USP35, USP37, USP40, USP48, USP53, USP54, VAMP4, VASH2, VCL, VEGFD, VHL, VIPR1, VPREB3, VPS13A, VRTN, VSTM4, VWA3A, VWA3B, WAC, WDR13, WDR19, WDR27, WDR38, WDR49, WDR54, WDR7, WDR76, WDR77, WEE1, WEE2, WFDC6, WFS1, WIPF2, WNK3, WNT7A, WNT7B, XIRP2, XPNPEP1, XPNPEP2, XPR1, XRRA1, ZAP70, ZAR1, ZAR1L, ZBBX, ZBED4, ZBTB1, ZBTB17, ZBTB26, ZBTB37, ZBTB41, ZBTB8B, ZC3H12D, ZCCHC12, ZCCHC14, ZCCHC8, ZDHHC1, ZDHHC15, ZDHHC5, ZDHHC9, ZFAND4, ZFAT, ZFHX3, ZFP36L2, ZFTRAF1, ZFYVE21, ZGRF1, ZMIZ1, ZMYM1, ZMYND10, ZMYND12, ZNF142, ZNF212, ZNF254, ZNF292, ZNF346, ZNF445, ZNF473, ZNF474, ZNF526, ZNF559-ZNF177, ZNF579, ZNF580, ZNF627, ZNF668, ZNF703, ZNF770, ZNF844, ZNF880, ZNF93, ZNHIT3, ZP1, ZP2, ZRANB2, ZSWIM7, ZYG11B

Column: 41467_2019_13116_MOESM4_ESM.xlsx-Suppl_Fig_11-AKT1
Genes (16): AKT2, CCND1, CCNE1, CSMD1, ERBB2, KRAS, MAPK1, MECOM, MYC, NF1, PIK3CA, PTEN, RB1, STK11, TERT, TP53

Column: 41467_2019_13116_MOESM4_ESM.xlsx-Suppl_Fig_12-BRCA1
Genes (8): BRCA2, CDK12, CSMD3, FAT3, GABRA6, NF1, RB1, TP53
